Source: Rummagene, which extracts columns of genes from supplementary tables. Genes are given as human symbols even where the study used another organism, and not in the table's order.

Genes (11): PPBP CXCL6 CXCL14 CXCL3 CXCL12 PF4 CCL5 CCL15 CCL17 CXCL1 CXCL2
Column: ijms-22-10230.nxml--Chemokine
Caption: great hPF4 abundance in human platelets, there are few studies related to its antimicrobial (**Table 1**)  Kinocidins in human plateletsCXCL1CXCL2CXCL3CXCL4CXCL6CXCL7CXCL7 (fragment TC-1)CXCL7 (fragment TC-2)CXCL12CXCL14CCL5CCL15CCL17

Paper: PMC8508203
